Paper: PMC9213229
Source: Rummagene, which extracts columns of genes from supplementary tables. Genes are given as human symbols even where the study used another organism, and not in the table's order.

Column: mmc1.docx-0-Biomarker
Caption: Multimedia component 1
Genes (5): CRP, IL10, IL17A, IL6, IL6R
